Gene lists read by software from the paper's tables and supplementary files (Rummagene). Names were converted to human gene symbols, whatever the organism studied; row order is not kept.

Genes (5): SMYD1, SMYD2, SMYD3, SMYD4, SMYD5
Column: 12672_2022_Article_597.nxml--Protein_domains
Caption: acting as a binding cofactor to be implicated in protein–protein interactions (see Fig. 2) [2**1**]  Distribution of functional domains in members of SMYD family proteinSMYD1SMYD2SMYD3SMYD4SMYD5

Paper: PMC9755447
